Paper: PMC4400640 (part 2 of 3)
Gene lists read by software from the paper's tables and supplementary files (Rummagene). Names were converted to human gene symbols, whatever the organism studied; row order is not kept.

Column: mmc3.xls-Suppl_Table_2B-Gene_Name
Caption: revealed that these selected time points corresponded to unique gene expression signatures (Figure 3A; **Table S2**)  Table S2. Related to Figure 3
Genes (2109): EEF1E1 STC1 RHPN2 DHRS3 AGRN TCEA2 ARL4A DDX39A HRC TSPAN3 AGPAT5 DKC1 CLSTN1 INSIG2 PHLDB2 MCM5 DDAH2 ADM2 STBD1 SLC49A4 GHRL SLC27A5 COBLL1 TERF1 AMHR2 RAB6B DCAF12 MLKL ITIH2 MRGPRF RFWD3 OLIG2 CTNND2 WSCD1 FAM167A ZNF467 NPTX2 FAM107B EFNB3 FASTKD2 TGFBR3 TDRD7 MEX3A PALD1 IGFBP3 UGT2B10 CAVIN1 FAM171A1 VEGFC SALL4 ITFG1 GPATCH4 BCAT1 ENC1 FOXN3 MCM4 RAB4A RAC3 ACVRL1 CD68 FASTKD1 TCEAL9 GPR137C LYSMD2 PON2 ZNF823 COL1A1 PYGL TAP2 OCRL BAMBI QTRT2 TFPI2 VPS37D CAPG ISOC2 ZC3H12B CASP3 ATP10B IFNAR1 SOCS1 UBD ATP6V0A1 TM9SF4 NLRP2 MANBA PKM DCHS1 TALDO1 TXNRD1 HPRT1 RINL ODC1 ABHD12B PRSS16 SYT17 JOSD1 PYCARD RIPPLY3 RCC2 CDC20 ARHGEF6 ARSD COL11A1 MTHFD1L ICAM3 KCNE5 MMP1 CENPM MCM7 OVGP1 PCDHB2 ALB PTMS RASL11B SHROOM3 CLK1 PLCE1 CTSC HSPA5 OSBPL2 SLC29A4 AASS PARP12 EAF2 EBF4 COQ2 NEDD4L ZBTB22 MOV10 SNURF HBA1 KITLG MBD6 BCL11A EMG1 PRRG1 BOLA3 ZNF627 NOC3L RBP4 HOXA5 DCPS GGH HAT1 IL27RA PARP1 CABLES2 HOXA2 ADAMTS9 TPST1 ANGPTL4 NOLC1 LMNB1 MTTP HSPE1 GAR1 DPEP3 TMEM106C PLEKHA6 RPS6KA3 ANKRD35 RSPO3 ID1 FZD2 RFX6 ZBTB3 SECISBP2L AURKB MRPS30 SLC35A1 LYPD6 CCL3L3 FLRT2 USP3 ROR2 AHSG GPM6A GNA14 PA2G4 PRMT2 CNGA1 A2M RASIP1 S100A14 FANCD2 HSPB8 ARMCX3 TENM4 POSTN DDIT3 PCSK1N KLHL24 MCOLN2 RAB25 RASD2 CSNK2A2 FASTKD4 RENBP SDC2 CRIP1 ZMIZ1 UROD PLP1 NPW ARSJ SPOCD1 ACSS2 CLIP3 KLHL9 IFITM3 NOP56 P4HA2 BMF LIMCH1 HMGN5 SLC25A19 FGF19 TUBA1C B3GLCT PARD6A ERMP1 GPSM1 GRWD1 FAM120B ANTXR2 TPM1 PSTPIP2 BTN2A1 RPL28 ESM1 CCDC126 FOXA1 IL13RA1 KIDINS220 DDT EVL PHB1 TLCD4 LNX2 PLAT IDH2 NPC2 FAM124A TMEM178A NAT10 GSDME TSPO CCDC81 COL4A6 ETV4 MYBPH CCDC92 ANKRD10 RPL37 UGT3A1 MMP15 DIO1 KCNS1 CBFB FLRT3 CA12 MST1 TUBA4A TFPI MYH9 COL4A2 MFSD6 LSAMP CCNA1 GPC6 RPL22L1 P3H2 KBTBD8 FOXC1 OLR1 ZC3H12C MMP25 PDHA1 ANOS1 TTR NKX3-1 EPHA4 ECHDC3 HSPA2 FOXK1 PER2 NTHL1 PPP2R2C CMTM3 AXIN2 RIPK4 TNMD SETBP1 MAP3K1 GFPT2 SLC9D1 UTP15 POFUT2 LMBRD1 SYT11 OIP5 HBQ1 GADD45A SLC2A5 CRYL1 HES4 CHCHD3 MAK16 ATL3 CCL2 RPS26 CEACAM6 GPR162 PSAT1 MCM2 MME ELF3 FKBP4 FEZ1 PDZD4 IMMP2L NFE2L3 RPF2 CPD TOR1AIP1 CACNB3 RHOBTB3 LRPAP1 CAMK2N1 NUDT5 GADD45B MRPL11 FGA TGS1 CPS1 ADCY6 SLC1A5 EXOSC3 PARVA MTHFD1 DOK6 CMTM8 RAI1 CYP27A1 SCMH1 IFI30 CDH11 PDSS1 ARHGAP10 PIM1 PLXNA1 LHFPL4 MYO19 CXCL1 SLC6A15 LONP1 AKAP7 LRRN4 HELLS COL6A3 TPD52L1 SLC3A1 LYAR HAS3 LDOC1 ALDH2 GINS2 CHST6 TSHZ3 POGK SOX9 CKAP4 MATN2 NUDT15 DYM SPATA20 SCARB2 MGAT3 ARHGEF17 RMND5B SH3RF2 CLDN3 GBP2 AEN MRPS17 THBS1 PTGES3 EHD1 ABHD5 GCNT3 KDELR1 CORO2A HDGF PRICKLE2 FGF2 MEIS2 RHBDD2 A4GALT PTGFRN WDR86 PRKAA1 CEMIP TCEAL2 CHSY3 INHBE JAG1 F12 ZNF664 APCDD1L FKBP5 RRP1 ARNT2 TMEM132B WDR13 ARHGAP22 NPPB DARS2 CDA HPN FBLN2 ABHD14A LIPA TMEM88 YPEL2 FAM124B VEGFA PRPS1 COL9A2 NUCB2 LDB2 CNKSR3 ARHGEF3 KANK4 LMNA PRRC2B SCG2 MAPK13 CTDSPL MAPRE3 PMEL ELF4 ZBTB42 TXNIP ZNF250 MND1 CD47 EARS2 TAPT1 IMPA2 ZNF521 FOLR1 ACYP2 FNDC3B GPR37 TSPAN14 H2AC6 RGS5 SMARCA1 APOD ORC1 NNMT GLIPR1L1 BEND4 DCAF7 CRYGD TMEM123 FBXL2 CMBL WFIKKN1 ST13 FAM174A DSN1 NR2F2 CDK6 DSP NUDT1 CRTC3 ATP9A AFP PLAUR ACTA2 RCN3 UCK2 SLC19A3 TEAD4 LAMA1 DUT ANPEP NECTIN2 ALYREF HAND1 CNMD GCDH FOXQ1 TMEM119 FRMD4A ST3GAL2 YBX2 TSC22D1 GDF3 GAPDH DLX1 CNTN3 TRO APLNR POLR3G SOX3 CAD CASP1 ADGRG6 UGGT2 MEIS3 HLA-DOA PPP1R15A AKT1 ENHO RCOR2 MRPL15 MRTFB PSRC1 MT1H RPP40 CADM1 RBM20 RIMKLA CYTL1 TMC4 SNRPC APOA1 GLT8D2 STARD10 RPL34 ZFHX3 RND1 BUB1 TLN2 HMBS CHAC2 CWF19L1 WLS SQOR EPHX2 LAMB2 PPP1R13B TSPAN18 RPL15 FKBP11 SCARF2 LARS1 MAP4K1 SLC4A11 ZWILCH GALNT10 COL18A1 CCNG1 NOP2 CDC45 ODAD3 PTPRG ARID5B HS3ST3A1 KLF9 FOXRED1 FAP TRPM5 POLR3K RNF138 SLC44A3 COLEC12 VIL1 SLC7A3 PMAIP1 ZBTB33 PSMG4 RAC2 PTGS1 PLD3 KDM6B RRP9 LCE2A TTK OLFML3 DHDH IFITM1 IL20RB KRT19 SERPINA1 TIMM8A TMT1A NT5C2 PCGF6 POLR3GL DCAF13 POLR2L PWWP3B GHR POC1A RGS1 NOP58 MT1A MSRB2 DDX21 ANKRD1 CACYBP TMEM141 ALDH5A1 PKDCC NRIP1 VARS1 ATP7B NUP155 MCRIP2 VTN DPPA5 CD99 VCAN DUSP1 PINX1 MEX3B CCDC183 SCAPER SDC4 RAB40B OSBPL10 ST3GAL6 TFAP2C APLP1 CGN SLC1A3 ZNF398 RPS21 TM4SF4 LGALS1 NLN RPL39L MAGED1 DAZAP2 PLXNB2 RPP25 NUP93 TBC1D23 PRSS23 EPM2AIP1 GPR176 CRY2 NAP1L3 CREB3L2 ABCE1 BRIX1 PAMR1 UCHL1 HLA-F DOCK2 NRIP3 ITM2A SERPING1 ADSL PACC1 MYOZ1 FARP1 PROS1 CRYM PTPRM SLC35G1 SENP7 CLMP MRPL35 CARS1 TMPRSS6 FAM110B PUS1 MYO5A ANKMY2 RNF125 SCD5 PTGR3 NME1 SLIT3 COL7A1 CDH2 DKK1 LYPD6B ALDH1A1 EMP1 L1TD1 AMOT CLEC1B SELENOP UTP6 ITPK1 TSKU MERTK HS6ST2 FSHR CABYR APOM NMB NINJ1 REN HDAC6 STK40 CLDN11 TNFRSF19 SLC30A7 SLC7A10 GPNMB CTXN1 ZNF296 KLKB1 BCDIN3D MYB NLRP7 ZNF385B ASAP2 ISL1 NDFIP1 DNAAF10 IVD RSU1 CAV1 CXCL6 MXRA7 RNF103 UNG NOP16 DNAL4 MAN1A1 CDH17 SOX10 CABLES1 WDR74 PTMA MRPL3 PHC1 PERP GSTT2 BBS1 ZIK1 NT5E PLG UNC5B IL1B CYP1A1 TTC17 PGAM4 MAMDC2 CYB5D1 PAH TRIM65 PAICS GABRB1 FBL GDE1 SBSPON AGT LRP8 NFE2L2 HES1 PHLDA1 MBNL2 LIFR RBM15 CHAF1B SCUBE3 PODXL PXDN NFIX FGFRL1 SNAP25 FZD6 FAM149B1 CREG1 LIPG PCDH20 KCTD12 RHOU PALM ID4 EPB41L3 MSX2 DOK4 TRPV2 SALL3 PRSS22 CKB SYT6 PPM1E IGDCC4 LRR1 RNASE4 PRRX1 RBP1 PSMB8 TWSG1 PTGES2 HLA-A DNAJC22 ABLIM3 MMP3 ABHD15 SLC35D2 CST1 SCG3 TMEM86B ACOT7 TBC1D4 VASH2 SH3YL1 CENPU NTM MACROH2A1 IGFBP7 CYTH2 PLEKHG1 ENTPD3 ATP1B1 CSPG4 IDO1 PSME3 ITGAV PHF19 MRTO4 ZNF589 KIF1A SLC30A3 HNRNPD RAD54L CTHRC1 SMAD6 FAM181B TRIL ANKRD24 HPDL ZBTB44 CD93 HMMR BYSL SNCA ABHD12 MT1F TERF2IP APP DMTN TESC RABGAP1L STX3 MGST2 TIMP4 BCCIP SPRYD4 COL3A1 SERPINA5 NOL6 DCN WDR46 SLC22A5 ASS1 DNALI1 NDUFAF2 MT1X THY1 RANBP1 MEIS1 KRTCAP3 TM7SF2 GSTK1 CHAF1A MT1E GATA6 FGG CD302 MIPEP SPOPL SGSM2 FBXL16 NQO1 SOX18 CDS1 DPH2 MTA3 CEBPB HNF4G PDCD2L TMEM177 HEPH RNF150 HPGD KIF13B RDX VRK1 BACE1 PLEKHG3 KCNJ8 GNG4 PROC ARL2BP CHAC1 UGT2B11 IGFBP4 TOX2 RIN2 ITPA SMPDL3B RXRA DAZAP1 PITX2 PLA2G12B SERPINB7 TRIM22 FAM184A EIF1 XPOT CITED2 NAV2 NIBAN1 POMGNT1 VGLL4 PLPP6 ZDHHC22 MDK CARMIL2 MRPS12 CTSK PDK3 TP53I13 HIC2 PROK2 GPR19 PPIL1 CCDC3 LY6E FCHO1 PI4KA GLRX MRPS34 NES SPTLC3 SRR FZD8 APOA2 TICAM2 RRP15 JUP RBM3 TNNC2 BATF3 HTR3A MPP2 DOP1B PSMA2 ISX ZNHIT2 TTYH1 DNAJB9 CAMK2N2 HK1 FBXO28 GSTA4 LHX2 DNAJC12 ELAPOR2 LRIG1 ZNF177 PCP4 AURKA TMEM158 ZNF525 SLC1A1 FXYD6 PTPRZ1 PHAX EPB41L5 GRPEL1 DCLK1 DTL TIPIN SCGB3A2 SULF2 HOXB6 SIPA1L2 ALPK2 RNASEH2A GINS3 TSPAN31 FMO4 ARL4C YPEL5 PSG4 RELN MT1G TENT5C CRIM1 RASGRP3 PCED1A RASSF7 BMPR2 WDR55 TRIM17 RPS4Y1 UBE2J1 COL2A1 PLAAT3 DYNLT3 CAT C1QBP DNAJC4 HDHD3 ARK2C TSLIG3A KLHDC8B BCHE SOD2 GLS MT2A PAK1 GUF1 PSG9 HASPIN SORL1 HFE NEU1 CYB5R2 AGR2 IDUA DHX37 TNFRSF11B POU5F1 PPP1R16B CDH5 TCEAL7 TMEM59 CCL7 ESAM SLC7A1 CCL8 TIMM44 TSHZ2 SP110 MYL4 B3GNT6 CLTRN GNS S100A6 ZNF544 ARHGEF10 KBTBD11 HABP2 LOXL4 NOSTRIN PLAGL1 TP53INP1 SUSD1 TENT5A SUCLG1 ENPP4 PTPRU SYT1 ACAP1 PLK2 GSTA2 S100A16 NCAPG ELAVL1 ZNF362 LAMC1 SCOC CPT1A NKX3-2 NANOG SUV39H1 KIF21A B4GALT6 CAVIN3 MNX1 TKT MYH6 FGB TRIML2 PAQR4 TACC3 DSCC1 ZSCAN10 LRFN4 GAP43 FERMT1 ERP27 SPATA7 PES1 EFNA1 AIMP2 RBM4B YBX3 CSRNP1 ECPAS LRRC69 C1QTNF1 DISP1 PMM2 CEBPA LTB PFAS ATP5MC1 SRSF2 ALDH1A3 RGMA TST CHGA SLC7A5 ANAPC4 B9D1 ZNF649 RETREG1 SLC7A7 RTN4IP1 ORC2 ADAMTS1 PCYOX1 DOCK8 CBR1 MRPL32 PTPN13 TPST2 APOE TNNT1 DIAPH2 USP44 TMBIM4 EPHA1 SMAD3 ATP2B1 RDH10 PKP2 DCAF10 DAPK1 SERPINE1 PDGFC VEZF1 OLFM1 KLHL28 LEPR SHC3 MRPS16 EPDR1 RND2 YPEL1 FAM89A NPAS1 MCOLN3 SOX8 HOXB7 SNX8 MBNL3 TCTN1 LCE2C SYT13 SH2B3 CPXM1 ZNF101 CYP4X1 PGRMC2 MDN1 AURKC GPI SLC39A8 TMEM106B HAPLN3 IHH CCNA2 NBPF20 WARS1 POLR1G SH3GL2 PCK2 RHOC CDKN2B TAP1 PRDM1 AHI1 ARG2 ZNRD2 APOB RNF145 PTGER4 ZNF215 LEF1 PNMA3 WDR12 NHLRC2 GATA5 WDR43 RABGAP1 TTC3 TRIM71 CDX2 MYL7 FAM162B BAIAP2L2 SESN3 RGS10 HAPLN1 TESK1 EBNA1BP2 GSTA1 YWHAH ZNF518B PSMD1 ATP6AP1 TNFRSF8 CST5 CHST9 DENND2B ALPL NRROS CDC123 GADD45G HTR1E PYCR2 TUSC3 GOLGA8B EPHA2 KCNG3 UGT2B7 ELOA PPIC UGT2B28 CSF2 APPL2 CADM4 SPC25 ACSF2 CST3 CD19 TF TGM2 BRSK1 OXR1 ZNF428 PLCXD1 PPEF1 TIPARP PIGZ SPP1 MAN2B2 GMNN ZSWIM8 FLNC UPP1 EPHX3 VPS35 CCNG2 PPP1R14A TMED4 FUCA1 SIRT1 NDRG4 MX1 MSRB1 RBPMS2 PRODH PARM1 RARRES2 FLNB POU5F1B LIPC GOLM1 SERINC1 RPS23 RNF128 ZNF84 LAMB1 EXO1 COL6A2 NYNRIN IL1RAPL1 CDC7 TMPRSS11E HEY2 SACK1D GUCA1A THSD7B KIF12 DCUN1D5 TACC1 CRYBA4 PUM3 GXYLT1 EXOSC5 CXCL5 RNF149 APCDD1 NCOA6 EIF2S2 MRPL58 ASNS ADRM1 APOC1 USP13 MATCAP2 SHISA2 PHPT1 RELL1 TINAG PKMYT1 PNPO ACVR1B GSTO1 PGAM1 BMP2 GSTM2 GINS4 PDZK1 CA11 GLB1L3 SPRY2 ZFP42 ACTC1 TMEM132A RAP1GAP2 ZNF322 CDKN1C GREM1 SUN2 EDN1 RCAN2 GPR68 SPRY1 UTF1 SLC2A6 PIR CAPN13 GGCT AMFR CRHBP HPX TCF25 RAMP1 FBRS SNRPN RNF175 SNRPD1 NCOA7 MPC2 RSPH3 HMOX1 DEFB1 NISCH PSMG1 NPTX1 ANG GRM4 MPZL1 SLC22A17 LAMC3 PLEKHB1 MFGE8 GPRC5C CD44 MLPH HHEX SKAP2 GALC HSPA9 NELL2 MYC CDC25A LTV1 MTPAP PAK1IP1 STIL HJURP ASIC2 NIFK SLC20A1 IGF2 CDCP1 EXOSC8 ADAD2 MRPL18 IRS1 PRIM1 INS-IGF2 ID2 LPAR4 KANSL3 DLL1 ENTPD4 TMEM185A DNAJB6 GLYATL2 METTL1 APOC3 TRMT1 MEP1A RRAGB DLK1 NLGN4X AKR1C3 TOR1AIP2 NRCAM KPRP CBR3 HOXD1 NEFH WWC1 ADGRL2 ATXN3 STC2 NBPF8 HESX1 MTHFD2 CPE DENND5B NENF EMP3 FAM13B NOCT HHLA2 KIF26B NUAK1 HAND2 PSMB10 CPNE1 SPINT2 DEPDC1B USP47 HTATIP2 MTFP1 ST3GAL5 ACTRT3 DHX33 ARL3 TMED9 TNNI3 RFC4 HSPA4 TTLL12 MYOF FSTL1 CD9 MYH10 TMEM98 EPRS1 FGD5 ASB9 CTNNBIP1 EXOSC9 ABCB6 SLCO2A1 KCNQ2 AQP10 PRR15L ANXA3 COMMD4 WDFY2 IGSF3 NBL1 ARMC6 HCLS1 FSD1 GYPC FURIN PPAN CRELD1 DUSP18 PCBD1 MGMT LCN15 AARS1 UBE2C NOL11 TRIP13 GSTA5 PNO1 IGDCC3 EEF2KMT PDX1 TMEM54 SIDT2 LCOR EFEMP2 GATA4 IARS1 PRRX2 NHSL3 LGALS3 RAD51AP1 COL4A5 TMEM50B PTRH2 TK1 RBPJ MOAP1 SYNCRIP PACSIN1 KCTD14 IL6 SLC25A18 SH3BGRL2 KDM6A POLR2D CMTM4 TOMM40 HOXB8 BOLA2 JAZF1 FLAD1 MKLN1 TNFRSF10B PFKFB3 SLC66A2 CRABP1 URB2 NMRK2 HNF1B ENO1 LDHA BAZ2B ADGRA2 GSTO2 ACTG2 CNIH3 CNTN4 ANXA4 NELL1 IL24 PPRC1 ZCCHC12 ADAM19 GART EFNA4 ALDH1L2 NPY IRX2 HHAT CRIPTO ALDOA NCALD ITPRIP LRATD2 LRIG3 UGP2 DSC2 SULT1C4 MCM10 GPC5 HDHD5 MOCOS DDX25 PLPPR4 LRAT SPOP CRIP2 DDX28 GSTT2B PIGP PLIN2 TANC1 POLA1 HEY1 MCUB EXPH5 IGFBP5 PIGQ IL13RA2 SPOCK2 CPB1 GRK5 SLCO2B1 RAB11FIP3 CEBPZ VSNL1 SMC6 DDC STOX2 PTBP2 HABP4 PUS7 SIGMAR1 SFRP5 P2RX4 HOXB5 ARID3A PTTG1 KLHL8 HDAC8 CCDC86 NTF3 LAS1L LEFTY1 CPN1 BCL11B FOXD3 CFB MRS2 MT1M MICB IFI6 SOX15 POLE2 ADA2 ACTR1B TRMT10C ARAP3 COMTD1 ZSWIM6 NODAL CHD7 TMEM47 CHST14 TLE5 NUP88 FILIP1 EFHD1 FRZB BMI1 ZFP90 ENPP1 SLC2A14 PIPOX ADAMTS8 ERCC6L RALGPS1 ZBTB20 ALKAL2 FRAS1 SESTD1 CCL3 RAB11FIP1 AHNAK KYNU SPINK1 PRICKLE1 GUCY1A1 ZIC3 DPPA2 CHEK2 ZBTB16 PPARG WNT5A TARS1 SLITRK4 COL1A2 CDCA7 LGALS2 RRP12 GAS6 SMARCE1 PCDH7 MGLL SSBP1 MYOZ3 CHST4 HSPA14 HSPA12B TENT5B TNFSF4 LY96 TLCD1 RPA3 EFNB1 POP7 PPFIBP2 EGLN3 RAB31 LEFTY2 CFTR TYRO3 NDRG2 PLD5 SEMG1 MAFB LAMC2 CAMKV HLCS CYP2J2 TWIST2 NDFIP2 SF3A3 ARHGAP4 RFC2 SLC40A1 LPXN RFC3 GLYCTK CXCL16 ADGRG5 KIFAP3 A1CF SLC2A1 GLIPR1 DNASE1 RGL1 PCDHB5 COX7A1 ELF1 LAMA5 TMEM145 SYTL5 ATP6V0E2 TCL1B SOX11 CIRBP CDT1 TSC22D3 NPHP3 ARRDC4 ADAMTS18 EBF3 COL4A1 MACROH2A2 DUSP9 CERS6 SUSD6 GATA3 TNS3 MCM6 PLXNA3 TUBB2A HEG1 AGTR1 FBN2 SERTAD2 RPL29 IGFBP6 CRACR2B TNFAIP1 CRMP1 ARHGDIB WIPF1 UTP4 CDKN3 PLAC9 CYP2S1 SYT4 SLC5A6 OXCT2 VASH1 GBP4 ERRFI1 NIP7 UPK1A METTL13 BMP4 COL6A1 MECOM RRS1 ALCAM ST6GALNAC3 DPY19L1 ISG15 CXXC4 SLN QPCT TUFT1 AMD1 PCNA FBLN7 SLC38A5 UNC13C AKR1B1 RUVBL1 MRPL2 RAB5B RPRM NIPA1 RAB22A ZNF503 SIPA1 KLHL5 TFAM OSR1 EFEMP1 LTBR MMP11 SNCAIP CHEK1 PHF5A PTPRF CDCA2 P4HTM DACT2 FREM2 ACKR3 MCM3 TMEM170B PAPPA BOP1 UTP11 POLA2 CD276 TSPAN13 DPPA4 SAT1 MTSS1 NTN4 DDX55 HSF2 CUTC GFUS SFRP2 FGFR3 CAST KHNYN JUND HACL1 BUB1B EXOSC2 PLA2G4C CGA TIMM10 SRSF12 MKX PHF11 IL17D TRAPPC2 PAM RPRML REC8 MYL5 PRSS8 HLA-DMA PIM2 FREM1 KLRG2 NSUN2 BEX4 DNAJB2 CDH6 RFLNB FOXA2 SEPHS1 APPBP2 BEND3 NFKBIA LRP5 HMGB3 TSPAN6 RGS4 PID1 RRAD COL10A1 CAMK2D CNR1 ADGRG1 HYLS1 TNFRSF14 TNNC1 TMEM181 ZIC2 PRSS35 SERPINF2 CKMT1B ONECUT2 JARID2 SCGN ID3 SH3TC1 MXD1 SOX21 IER5L TFB2M SLC16A6 S100A4 PCSK9 SC5D FZD4 REEP1 NCSTN VASN EXOC6 LRRC1 PIMREG IFITM2 PTGS2 HERC5 VENTX MAD2L1 PROCR PSD4 FOXP4 PCDH17 FOXM1 EPSTI1 TUBB2B RPL36A S100A13 MXD4 C5 GPM6B PDPN HNRNPA3 EXT1 NUP35 BIN1 RILPL1 GRPR INPPL1 BLM PDIA5 MALL F10 SOWAHC HIPK2 HLA-DPB1 PDGFRB WNT11 PLAAT4 EMID1 MATK HEATR1 SEMA4F DUSP6 RSBN1 RCL1 PPAT LSG1 FGF8 PGF DNMT3B WSB1 SRPX GSTM3 YARS1 NEDD9 CKMT1A DACT3 ATP5F1E PCED1B MMP9 MSX1 KPNA2 CNOT6 CSE1L GLB1 TCN1 UBASH3B LTBP2 RARB FAT1 GLIPR2 DUS3L HBA2 PROM1 BCL2L1 PRPS2 CXCL8 HSPB6 SDK2 PRPH2 DCP1A ARSL NAA15 NASP ATAD3A MRPL12 PITX1 KCNJ16 LMO2 FMOD NDC80 GOLT1A FAM89B GJB1 CRYBB1 LPP FOXD1 GPC4 FXYD5 CDCA5 LCK WDR4 CEBPD RALGDS ACAA1 ZNF91 WDR75 MAN2A2 PRCP SERPINB2 SCN9A SLC39A5 NXPH2 DNLZ FCN3 GLS2 EDNRA CD248 CHST3 LRRN2 HEBP1 IRF2BP2 PNCK NUP54 CHP2 CTSH TPCN2 FHL2 GPBAR1 SGCE ZDHHC19 CLDN1 DCAF6 COQ3 COMMD3 ERGIC3 RAPGEF2 FILIP1L DLGAP5 CSTF2 FEN1 FBXO34 PLAU ATG3 COL16A1 BGN GPC3 PRKCB NMU B4GALT1 NBPF10 CDK19 PRDM14 PLA2G3 ZNF343 MAPK8IP3 ANAPC13 MAD2L2 DNAJA4 NPM3 TMEM144 HOXB2 TNC KLHL22 ZNF770 CLDN10 LGI2 HMGCS2 ACP5 CHST7 TSHZ1 OTUD6B PRRG2 FMO1 TNFRSF21 TAC3 PRKD1 SMARCD3 HNMT HOXA4 PLD1 PIF1 SAMD11 CTSV TBC1D9 ABCA1 HSD17B11 TMEM126A ZMYND11 CA4 CBS APLP2 IGFBP2 TMEM41B BTG2 STEAP1 TLE2 THBS2 SARM1 PLEKHG4 DRD4 KRT8 MIX23 PALMD DTNA TBX3 GARIN1B SLC22A4 PITPNC1 SOX2 SRM MGST1 CNN3 FLVCR1 IPO4 GAL DAG1 BNC2 ASXL1 GABRB3 RALB HAUS7 PGK1 KIAA0319 RHBDL3 RPS7 FABP5 PLK1 TRIB1 EFNB2 MRPL16 FABP7 ALDH4A1 PSIP1 DUSP3 AUTS2 HSPB3 TEX10 SLC15A3

Column: mmc3.xls-Suppl_Table_2C-Gene_Name
Caption: revealed that these selected time points corresponded to unique gene expression signatures (Figure 3A; **Table S2**)  Table S2. Related to Figure 3
Genes (483): WDR77 KIT ID2 HAPLN1 SH3GL2 LFNG PITX1 PROCR CGA PRODH HMGCS1 ACTC1 L1TD1 DHRS3 SIPA1L2 SLC35G1 TRIM17 RGL1 DECR1 POSTN KCNK12 COMT ARSJ PCDH17 CEBPD CRLF1 EPM2AIP1 EBF3 SPP1 HOXB7 GABRB1 MFSD6 SALL4 SKAP2 SOX17 SH3RF2 CLDN11 SLC2A1 SLC7A3 ASIC2 NUAK1 RPRM TM4SF4 FAM89A IGFBP5 CD47 GADL1 PDGFC REN PCSK1N GSTM3 TF PLPP5 TMEM185A RNASE4 CCDC3 TMEM14A LHX1 RIPPLY3 TEK IQGAP2 DUSP5 HPX SCGN FMO1 TNNC1 AGT OTX2 NUDT9 A2M TSHZ2 FBN2 PIR HLA-DPB1 RPS7 MT1X SOX15 FGA EFEMP1 PTGER4 SPOCK2 GDF15 SLC7A8 GPX2 ENPP1 TSPAN1 KCNK13 NELL1 SLC3A2 SCUBE3 PLG GNG12 ZIC3 TMBIM4 SLC1A3 CHST13 GAD1 FZD4 MOBP AKAP7 TTLL6 VWF PHLDA1 LEFTY1 AHSG NBPF8 IGSF11 IHH PTPN13 ERP27 CYP24A1 LGALS1 EDN1 SERPINA5 TNNT1 THBS2 SOCS3 SLC16A3 HOXB5 VENTX IGFBP7 FAM43A LCN15 ABCC4 AXL PAQR9 ACE2 EGFLAM REEP1 CDH17 TNFRSF19 TSHZ3 MYH6 COLEC12 ACAA1 STAMBPL1 GSTM1 SHROOM3 SLC25A18 PLXNA1 AKR1C3 ABHD15 FZD2 LRP2 CYP1A1 TFF3 RSPO3 KANK4 LRRC26 TFPI FAM184A SLC7A5 SNAP25 PROC GNG2 MAP3K1 CHD1L FMO4 LYPD6 S100A16 HAND1 LUM SMAGP LRP11 FN1 ARHGEF19 RAB38 MT1A MAP4K1 SULT1C4 MATN2 FST EOMES ADAMTS1 HEBP1 AQP10 TMEM59 CLEC1B C2CD4B SYT13 GPC5 ACTG2 HS6ST2 MRS2 MYO5C F10 HTR1E ZNF385B TMEM178A PALMD ESM1 MYL7 HMGCS2 COL5A2 S100A6 SORL1 TAGLN VTN COL9A2 CTSV DLX1 CDH11 ALDH3A2 PAMR1 ALDH1A1 TCF21 MBD2 MMP3 DLK1 UGT2B28 TM4SF18 A1CF CYP2R1 KCNJ8 OPTN GSTA1 SCHIP1 ALPL ACOX2 ELF1 CXCL8 NAT8 RGS1 LY6H COCH UGT2B10 LGALS3 GBX2 RDH10 HABP2 KYNU CNN1 NEFM NSG1 SPRY4 VIM CADM1 TIMP1 CLDN1 IGDCC3 STBD1 RPS4Y1 RIPOR2 ITLN2 NTS PKIA BST2 SFRP5 DUSP6 EFNA1 SCD5 DYNC1I1 LYPD6B IL6 PRSS35 DOCK8 MT2A VAMP5 FGG CYP26A1 GJB4 S100A13 GNRH2 LSAMP DUSP9 SP8 ATP10B FBLN2 KITLG BCL6 OGDHL IGFBP2 AGR2 JOSD1 BAALC IGFBP6 PLD1 PON2 RARB PLCE1 SPTLC3 FGB MANSC1 CXCL16 CA2 PIM1 NQO2 MTTP COL2A1 UGT2B7 RHOU IGSF9 RGS17 CUEDC1 PBX3 AEN TRIML2 DPP4 CNKSR3 FKBP11 PMAIP1 FZD5 NCOA7 GATA3 ST6GALNAC3 FERMT2 RAB22A APOA1 ADM SP5 RPL28 RAMP1 H2AC25 S100A14 ASS1 IL1B NENF APOC3 LAMC2 CNTNAP2 SLCO2A1 CST1 PCOLCE2 TMEM144 CHSY3 PAM SLC2A5 GSDME RASD1 ARHGDIB DUSP1 HOXA5 SLC37A1 TRIM27 EFNB2 FOXJ1 TPM1 SERPINA1 CHST3 SGK1 DKK1 ACTA1 UGT2B11 TRPM5 CDKN2B MEP1A PTGIS HHEX HACD1 NPY COL6A3 SMARCA2 BCHE BMP6 CXCL12 RFTN1 SYT4 GCNT3 ASAP2 CNTN4 TMEM88 DOCK9 RRAGD SERPINB2 KCNV1 HOXB8 SLC39A8 MFAP4 LAMC3 NMU RND3 KEL CEACAM6 CALB2 DLL1 GRP ANG CPB1 FCN3 TRIL TNS3 PLAU PRKAB2 UGT3A1 TXNIP SLC44A3 GSTM2 CAPN13 ARL6IP5 SOX3 LEF1 HOXC8 STC1 FAM181B NYNRIN RPS23 VGF LAD1 SUCLG1 CNR1 P4HTM EHD3 UNC13C PWWP3B HAS2 STMN3 SCN9A SLIT3 COL3A1 FILIP1L ISX DAZAP2 RAB6B CHURC1 SEMA3A GPBAR1 TRH CBS IGFBP4 ARID5B PALLD FREM1 ADAMTS18 HOXB2 SOX2 DOK4 SLC13A4 CDKN1C ADGRG2 SLCO2B1 TCN1 AOX1 H2AJ CCKBR ZIC2 RAP1GAP PPP2R5A HSPB1 ZNF467 LMCD1 PSTPIP2 B4GALT4 EPHA4 DPPA4 CTNND2 PPEF1 CDH6 ST6GAL1 PLAC9 OVOL2 SERPINF2 ADGRG1 PDX1 CYP26B1 PPP1R3C PPARG KDM7A WIPI1 ALB TMEM158 MYC CCL2 TMEM135 RASL12 STMN2 PRR15L APOC1 PRSS23 PODXL GJA4 ITIH2 GREM1 LHX2 SPINK1 TSPAN18 ALDH1A3 CLTRN SELENOP THSD7B ZFP42 EMILIN2 IFI16 KCTD12

Column: mmc3.xls-Suppl_Table_2D-Gene_Name
Caption: revealed that these selected time points corresponded to unique gene expression signatures (Figure 3A; **Table S2**)  Table S2. Related to Figure 3
Genes (352): LRIG3 TTR RELL1 SMAD3 PHLDB2 CDS1 CRIM1 RARB FLRT2 IGFBP2 CDH17 TENM4 USP3 LRRN4 ABHD15 NAV2 TSC22D1 BTG2 FOXA1 PDX1 ST3GAL6 SERPINF2 PON2 ACVR1B DUSP1 ANKRD1 MYH10 FGG HABP2 RBBP8NL FSHR HNF1B HNMT NTF3 DEPP1 TSPAN13 MTSS1 CFAP91 CDX2 KCNJ16 MFGE8 SIPA1L2 CADM1 PLPP6 MEP1A PDGFC EPSTI1 EIF1 ZBTB16 NCALD SULT1C4 DSP SYT13 BCHE NFE2L2 FZD6 IHH TSPAN3 GATA6 EFNB1 CCNG2 A1CF PLA2G12B ANXA4 ONECUT2 GXYLT1 APP ALDH2 TF IGDCC3 DUSP6 CAST CNTN3 RAB11FIP1 RDX MNX1 SYTL5 LGALS3 ELF1 LYPD6B TCN1 SFRP5 RBP1 PCDH7 CBFB RALB TMEM245 PGF ACSF2 DKK1 GSTO1 BMPR2 MPC2 DHRS3 WSB1 GPC6 DMTN ESM1 SAMD11 ARHGAP10 EFNB2 SCMH1 CNKSR3 ERRFI1 NDFIP2 ACKR3 VEZF1 KLHL24 CXXC4 CHD7 COMMD3 FGB MEIS3 MYOF SERPING1 CD93 TIPARP SPOPL UBE2J1 CITED2 ZNF91 APOA2 MYL7 CTSH LYPD6 VPS35 PLEKHG3 MXRA7 MYL4 B3GLCT HOXB2 TMEM59 FGFRL1 BIN1 FLNB SCGN ISX TMEM47 TFPI SDC2 PRICKLE1 MSX2 NDFIP1 PARM1 APOB CPN1 TMED9 SPINT2 KIF26B AMOT WWC1 SPOCK2 RNF149 RPL28 VCAN SECISBP2L CA4 SH3RF2 B4GALT1 PROM1 HSPB8 SPRY1 CNR1 C5 GCNT3 DACT2 SGSM2 RNF128 SLC1A3 AKAP7 STARD10 LEPR TMEM123 ADGRG1 LAMB1 GPRC5C LRATD2 ATP7B RSBN1 SPINK1 FZD8 ZNF503 SPTLC3 PITX2 SMAD6 ARHGEF3 TACC1 A2M NT5C2 MEIS2 EDNRA TCEAL9 ABCA1 PTGER4 PPARG RALGDS LRRC1 KRT19 TSC22D3 FGA INSIG2 ACTA2 TANC1 CGN GATA4 KITLG KLHDC8B RETREG1 ITIH2 ADGRG6 ITGAV PLD5 BMP2 TBX3 LAMA1 ZBTB20 FBXO34 POSTN GLRX CAMK2D ANXA3 EXPH5 RFX6 MEIS1 APOC3 PLD1 RDH10 ADAM19 PPP1R13B TFPI2 TCIM BAMBI JAG1 TSHZ2 NCOA7 PRSS35 RAMP1 PRSS23 SMARCA1 MGST2 POLR3GL CEBPA GOLM1 GHR TPM1 TM4SF4 ABHD12 NEDD4L SLCO2B1 SNCAIP LAMC2 PALMD ID1 SOX9 CRHBP BCL2L1 UGT2B11 PRDM1 CCNG1 CDK6 IGFBP5 CPD FBLN2 USP47 APPBP2 PLCE1 CREB3L2 TLE5 NOSTRIN CTNNBIP1 ID4 SLC44A3 HHEX JUP CDH2 DACT3 CPE PROSER2 SH3BGRL2 DYNLT3 TP53INP1 ALB HMGCS2 BCDIN3D RALGPS1 FAM89A EDN1 AGR2 CMTM8 AHSG PKDCC LIPC HAND1 UGT2B7 TMEM185A HOXA4 GPC3 ELF3 CEACAM6 TSHZ1 ASIC2 SLC19A3 RIPPLY3 ELAPOR2 FAM184A SPTSSB NEDD9 RHPN2 CLDN1 TMPRSS6 GJB1 MACROH2A1 PGCKA1 PDIA5 EPHA4 CTDSPL NUAK1 NR2F2 ATP2B1 AQP10 ADGRL2 GADD45A TLCD4 PAH CSNK2A2 HOXA2 SPATA7 AFP TBC1D9 UGT3A1 ARNT2 RIN2 EXT1 KIF13B RBM4B HAND2 LGALS2 CHST9 DISP1 FARP1 SUCLG1 TENT5A PITX1 SESTD1 UGT2B10 HPGD PARVA HS6ST2 NXPH2 ENC1 HEG1 SLC1A1

Column: mmc3.xls-Suppl_Table_2D-Gene_Name_1
Caption: revealed that these selected time points corresponded to unique gene expression signatures (Figure 3A; **Table S2**)  Table S2. Related to Figure 3
Genes (344): GHR LRATD2 CEACAM6 DUSP1 TP53INP1 SCGN CCNG2 GPC6 MEP1A SULT1C4 RNF149 ABHD15 ENC1 LRRN4 EDN1 TBX3 DKK1 HS6ST2 SPATA7 RAB11FIP1 KLHDC8B ST3GAL6 SMAD3 PPP1R13B RNF128 NCOA7 CPE ISX NTF3 IGFBP5 LAMC2 MNX1 ACVR1B FGA VEZF1 RIPPLY3 FARP1 ELAPOR2 ADGRG6 ASIC2 SFRP5 ELF3 ID1 FZD8 ZBTB16 SIPA1L2 GJB1 RDH10 NDFIP2 ADGRG1 ESM1 PLA2G12B ABHD12 SOX9 GOLM1 ANXA3 EPHA4 EPSTI1 FAM89A KLHL24 GLRX FSHR BCHE CSNK2A2 RALGDS NUAK1 HPGD DACT2 TSPAN3 CITED2 SPINT2 BAMBI WSB1 HAND2 JAG1 SERPING1 SCMH1 RBM4B ACSF2 DISP1 PTGER4 EDNRA HAND1 CDH17 CNR1 MGST2 SPRY1 LRRC1 CRHBP PAH CAST NT5C2 CDX2 TMEM123 TSHZ2 CDK6 TLCD4 TACC1 B4GALT1 PLD5 CLDN1 LIPC ADGRL2 PITX1 BTG2 TMED9 GATA6 FGFRL1 UGT2B10 PITX2 HOXA2 SNCAIP ZNF503 SMARCA1 DACT3 MXRA7 ZNF91 CNKSR3 ARHGAP10 MSX2 AKAP7 CTSH HNF1B HABP2 ALDH2 EXT1 TMPRSS6 NR2F2 ONECUT2 AGR2 FBLN2 APP AHSG C5 PPARG A1CF UGT2B11 DHRS3 CADM1 CNTN3 CREB3L2 ID4 SLC44A3 TSC22D3 SLCO2B1 MYH10 FOXA1 PLPP6 CTDSPL COMMD3 HHEX PDIA5 FLNB JUP PRDM1 PRICKLE1 IGFBP2 INSIG2 LYPD6 GCNT3 FBXO34 FAM184A ZBTB20 ABCA1 PON2 GADD45A TPM1 CHST9 STARD10 HSPB8 PKDCC FGG POLR3GL PARM1 CHD7 MPC2 MFGE8 MEIS3 HMGCS2 RALB ELF1 TF VPS35 POSTN SH3BGRL2 CXXC4 LRIG3 SMAD6 TENT5A DSP PCDH7 RALGPS1 SLC19A3 KIF13B HOXB2 CPN1 SESTD1 CA4 LAMA1 NOSTRIN VCAN NXPH2 ANKRD1 FGB SDC2 HNMT AMOT SGSM2 CDS1 TSHZ1 RHPN2 MTSS1 LEPR TENM4 RETREG1 APOA2 ARHGEF3 GATA4 CDH2 MACROH2A1 PARVA DUSP6 EFNB2 PRSS23 KRT19 RAMP1 PDX1 CTNNBIP1 RBP1 FZD6 SYT13 ANXA4 SYTL5 ACTA2 LGALS2 SPTLC3 PRSS35 TIPARP RFX6 APOC3 EFNB1 MYL7 HEG1 TSPAN13 TMEM47 ACKR3 NEDD4L NFE2L2 RDX EXPH5 SPINK1 AQP10 MYOF SUCLG1 LYPD6B CRIM1 TCN1 WWC1 CCNG1 ADAM19 BCL2L1 UGT2B7 TMEM185A BCDIN3D TLE5 KIF26B NEDD9 MEIS1 APPBP2 MYL4 TSC22D1 SERPINF2 RARB ALB BMPR2 PLD1 EIF1 KITLG IHH NDFIP1 DMTN UGT3A1 B3GLCT TMEM59 LAMB1 CBFB KCNJ16 DYNLT3 UBE2J1 RIN2 SAMD11 CEBPA PALMD USP3 FLRT2 TBC1D9 CPD CMTM8 HOXA4 ERRFI1 TTR APOB AFP RELL1 SPOPL SH3RF2 GPC3 TCEAL9 MEIS2 ITGAV RSBN1 TM4SF4 TANC1 SPOCK2 A2M RPL28 PLEKHG3 GSTO1 ATP2B1 SECISBP2L CAMK2D NAV2 GPRC5C USP47 ARNT2 PHLDB2 IGDCC3 GXYLT1 BIN1 SLC1A1 LGALS3 CGN TFPI2 CD93 PLCE1 NCALD TFPI ITIH2 SLC1A3 BMP2 ATP7B PROM1 PDGFC PGF

Column: mmc3.xls-Suppl_Table_2E-Gene_Name
Caption: revealed that these selected time points corresponded to unique gene expression signatures (Figure 3A; **Table S2**)  Table S2. Related to Figure 3
Genes (96): BATF3 HMOX1 NOCT LRAT CDC25A SALL4 SF3A3 CHCHD3 HHLA2 RPS7 AMD1 CCDC86 CRIPTO MIX23 ABLIM3 FILIP1 LCK ETV4 MRGPRF SLC52A3 MT1X BCL11A CACYBP IL1B MRS2 CD9 NME1 MND1 TRMT1 COL1A2 CLDN10 DYNAP HS3ST3A1 PARP12 PNPO CLMP NUDT15 CSF2 PRDM14 CTSV SPC25 INTS13 GPR19 PLAAT4 MX1 RNF138 COL1A1 RFC2 COA6 TSHZ3 BLM DPEP3 LDHA NIBAN1 CRABP1 ZIC3 TWIST2 TXNRD1 RASL11B RABGAP1L HNRNPD PAK1 CENPU CAVIN3 FGF8 LRIG1 SYT1 HK1 ZBTB3 NNMT POLA2 MYB HSPA4 RGMA ST3GAL2 DTNA ITPA HMGB3 KBTBD8 CCNA1 PIPOX ANAPC4 MAPK13 BCAT1 NMU MAD2L1 RMI2 TNMD NTM TGM2 NUP93 MGST1 FABP5 RBM15 EEF1E1 GNA14
